Gene lists read by software from the paper's tables and supplementary files (Rummagene). Names were converted to human gene symbols, whatever the organism studied; row order is not kept.

Genes (5): GLOD4, PSMA2, PSMA3, PSMA4, PSMB1
Column: IJTA2025-2336484.nxml-Table_1-Participant_ID

Paper: PMC12279415
